Paper: PMC12129329
Source: Rummagene, which extracts columns of genes from supplementary tables. Genes are given as human symbols even where the study used another organism, and not in the table's order.

Column: pone.0322901.s001.docx-0-Sample
Genes (6): F8 F3 F2 ATP5PF F5 F7

Column: pone.0322901.s001.docx-1-Sample
Genes (5): F3 F7 F8 F5 F2
